Paper: PMC12481845
Gene lists read by software from the paper's tables and supplementary files (Rummagene). Names were converted to human gene symbols, whatever the organism studied; row order is not kept.

Column: 13048_2025_1796_MOESM1_ESM.xlsx-Sheet1-Gene_Symbol
Genes (527): ABAT, ABCA1, ABCA3, ABCB1, ABCB11, ABCC1, ABCC2, ABCC4, ABCC8, ABCD4, ABCG2, ABHD5, ACACA, ACACB, ACADM, ACADS, ACADVL, ACAT1, ACAT2, ACE, ACLY, ACO1, ACOX1, ACP5, ACSL4, ACSM3, ACSS1, ACSS2, ACSS3, ACY1, ADA, ADIPOQ, ADRB2, ADSL, AFP, AGK, AGPAT2, AHCY, AHR, AHSG, AKR1A1, AKR1B1, AKR1C1, AKR1C2, AKR1C3, AKR1C4, AKT1, AKT2, ALAD, ALB, ALDH1A1, ALDH1B1, ALDH2, ALDH3A2, ALDH5A1, ALDH6A1, ALDH7A1, ALDH9A1, ALDOA, ALDOB, ALOX12, ALOX5, ALPL, AMACR, AMN, AMPD3, ANGPTL4, AOX1, APC, APOA1, APOA2, APOA4, APOA5, APOB, APOC3, APOE, APP, AR, ARG1, ARSA, ASAH1, ASL, ASS1, ATM, ATP7A, B2M, B3GAT1, BCHE, BCKDHA, BCKDHB, BCKDK, BCL2, BDNF, BGLAP, BLOC1S1, BMP6, BRCA1, BSND, BTD, CA2, CA5A, CACNA1S, CALCA, CASP8, CASR, CAT, CAV1, CBLIF, CBR1, CBS, CCK, CCL2, CCL5, CCND1, CD320, CD36, CD4, CDKN3, CES1, CETP, CFTR, CLCNKA, CLOCK, CNR1, COG2, COMT, COX4I1, COX5A, CP, CPOX, CPS1, CPT1A, CPT2, CRAT, CRP, CRYAA, CS, CSF2, CSF2RA, CTH, CTNNB1, CXCL8, CYB5A, CYCS, CYP11B1, CYP11B2, CYP17A1, CYP19A1, CYP1A1, CYP1A2, CYP1B1, CYP21A2, CYP24A1, CYP26A1, CYP27A1, CYP27B1, CYP2A6, CYP2B6, CYP2C19, CYP2C8, CYP2C9, CYP2D6, CYP2E1, CYP3A4, CYP3A5, CYP3A7, CYP4F2, CYP4V2, CYP7A1, DBH, DBT, DDC, DGAT1, DLD, DNMT1, DPP4, DPYD, DPYS, DSP, DYRK1B, EDN1, EHHADH, EIF2AK3, ELANE, ENPP1, EPHX1, EPHX2, EPM2A, EPO, EPRS1, ESR1, ETFA, ETFDH, F12, F2, FAAH, FABP2, FABP4, FAH, FAS, FASN, FBN1, FBP1, FECH, FFAR2, FFAR3, FGF21, FGF23, FGFR1, FGFR4, FH, FOXO1, FOXO3, FTCD, FTH1, FTL, G6PC1, G6PD, GALC, GALT, GAMT, GAPDH, GATM, GCDH, GCG, GCH1, GCSH, GGT1, GH1, GHR, GHRL, GLA, GLDC, GLP1R, GLS, GLUL, GNAS, GOT2, GPT, GPX1, GRIA1, GRIA2, GRIA4, GSR, GSS, GSTP1, GSTZ1, GUSB, HADH, HADHA, HADHB, HAL, HBB, HCFC1, HCRT, HFE, HGD, HIBCH, HIF1A, HK2, HLA-B, HLCS, HMBS, HMGCL, HMGCR, HMGCS2, HMOX1, HNF1A, HNF4A, HPD, HSD11B1, HSD11B2, HSD17B10, ICAM1, IFNG, IGF1, IGF1R, IGF2, IGF2BP2, IGF2R, IGFBP3, IL10, IL13, IL1B, IL2, IL4, IL5, IL6, INS, INSR, IRS1, IRS2, IVD, JAK2, JUN, KCNJ1, KCNJ10, KCNJ11, KCNJ5, KL, KRAS, KYAT1, KYNU, LBR, LDHA, LDLR, LEP, LEPR, LIPA, LIPC, LIPE, LMBRD1, LPA, LPL, LTC4S, MAOA, MAOB, MAPK1, MAT1A, MB, MC4R, MCCC1, MCCC2, MCEE, MEN1, MLYCD, MMAA, MMAB, MMACHC, MMADHC, MME, MMP1, MMP9, MMUT, MPO, MT-CYB, MT-ND6, MTOR, MTR, MTRR, MVK, MYC, NAGS, NAT1, NAT2, NDUFS4, NFE2L2, NOS1, NOS2, NOS3, NPC1, NPPA, NPY, NQO1, NR0B2, NR1H2, NR1H3, NR1H4, NR1I2, NR1I3, NR3C1, NR3C2, ODC1, OGDH, OPLAH, OTC, OXA1L, PAH, PC, PCCA, PCCB, PCK1, PCK2, PCSK9, PDHA1, PDP1, PEPD, PGK1, PGR, PHKA2, PHYH, PIK3C2A, PIK3CA, PIK3R1, PKLR, PKM, PLA2G1B, PLA2G2A, PLA2G4A, PLA2G6, PLA2G7, PLTP, PNLIP, PNP, PNPLA3, POMC, PON1, POR, PPARA, PPARD, PPARG, PPIG, PPOX, PRKAA1, PRKAA2, PRKAB1, PRL, PRODH, PRPS1, PSAP, PTEN, PTGS1, PTGS2, PTH, PTPN1, PTPN11, PYGM, PYY, QDPR, RBP4, REN, RETN, RORA, RRM2B, RYR1, SARDH, SCARB1, SCD, SCNN1B, SCNN1G, SDHA, SDHB, SELE, SERPINA1, SERPINA3, SERPINA6, SERPINE1, SFTPB, SHBG, SI, SLC10A1, SLC16A1, SLC17A5, SLC22A5, SLC25A15, SLC25A20, SLC2A1, SLC2A3, SLC2A4, SLC4A1, SLC52A2, SLC5A6, SLC5A8, SLC6A3, SLC6A8, SLC9A1, SLC9A3, SLCO1B1, SMPD1, SNCA, SOAT1, SOD1, SOD2, SPP1, SQSTM1, SRD5A1, SRD5A2, SREBF1, SREBF2, STAR, STAT3, SUCLA2, SUCLG1, SULT1A1, SULT1A3, SULT2A1, SUOX, TALDO1, TAT, TBXAS1, TCN2, TDO2, TF, TFRC, TGFB1, TH, TKT, TLR4, TNF, TNFRSF11A, TNFRSF11B, TNFSF11, TP53, TPH1, TPI1, TPMT, TPO, TSHR, TSPO, TTPA, TTR, TYMP, TYR, UCP1, UCP2, UGT1A1, UGT1A10, UGT1A3, UGT1A4, UGT1A5, UGT1A6, UGT1A7, UGT1A8, UGT1A9, UGT2B15, UGT2B7, UPB1, UQCRFS1, UROC1, UROD, VCAM1, VDR, VEGFA, VKORC1, VLDLR, WNK1, XDH

Column: 13048_2025_1796_MOESM3_ESM.xlsx-Sheet1-CFTR
Genes (279): ABCA3, ABCB1, ABCB11, ABCC2, ABCC4, ABCC8, ABCG2, ABHD5, ACACB, ACADVL, ACE, ACSM3, ACSS1, ACSS3, ADA, ADIPOQ, AFP, AGPAT2, AHR, AKR1C1, AKR1C2, AKR1C4, AKT1, ALAD, ALB, ALDH1A1, ALDH2, ALDH5A1, ALDOA, ALDOB, ALOX5, ALPL, AMACR, AMN, AOX1, APOA1, APOA2, APOA4, APOB, APOC3, ARG1, ASS1, ATM, B2M, B3GAT1, BCKDHA, BCL2, BGLAP, BMP6, BRCA1, BSND, CA2, CACNA1S, CASP8, CASR, CAV1, CCK, CCL2, CCL5, CCND1, CD320, CD4, CDKN3, CES1, CETP, CNR1, COX5A, CP, CPS1, CPT2, CRP, CSF2, CSF2RA, CTH, CXCL8, CYB5A, CYCS, CYP11B1, CYP11B2, CYP19A1, CYP1A1, CYP1A2, CYP21A2, CYP24A1, CYP26A1, CYP27A1, CYP2A6, CYP2C8, CYP3A7, CYP4F2, CYP7A1, DBH, DGAT1, DPYD, DSP, DYRK1B, EDN1, EHHADH, ELANE, ENPP1, EPHX2, EPM2A, EPO, ESR1, ETFDH, F12, F2, FAS, FASN, FBN1, FBP1, FFAR2, FGF21, FGF23, FGFR1, FGFR4, FOXO1, FOXO3, FTCD, FTH1, GALT, GAPDH, GATM, GCG, GH1, GHR, GLDC, GLP1R, GLUL, GNAS, GPT, GPX1, GRIA1, GRIA2, GSS, GSTP1, GSTZ1, HAL, HGD, HLA-B, HLCS, HMBS, HMGCS2, HMOX1, HNF1A, HNF4A, HSD11B1, ICAM1, IFNG, IGF2, IGF2BP2, IGFBP3, IL10, IL13, IL1B, INS, INSR, IRS1, JAK2, JUN, KCNJ10, KCNJ11, KCNJ5, KRAS, KYNU, LDHA, LDLR, LEPR, LIPC, LPL, MAOA, MAOB, MC4R, MLYCD, MMAA, MMACHC, MME, MMP1, MMP9, MTR, NAGS, NAT1, NOS1, NOS2, NPPA, NPY, NQO1, NR0B2, NR1H4, NR1I2, NR1I3, NR3C2, ODC1, OPLAH, PCCB, PCK1, PCK2, PCSK9, PGK1, PGR, PHKA2, PIK3R1, PKM, PLA2G1B, PLA2G2A, PLA2G6, PLA2G7, PNLIP, PNP, POMC, PPARG, PRL, PTGS1, PTH, PYGM, PYY, REN, RORA, RYR1, SCARB1, SCNN1G, SDHB, SELE, SERPINA1, SERPINA3, SERPINE1, SFTPB, SI, SLC16A1, SLC17A5, SLC25A15, SLC2A1, SLC2A3, SLC2A4, SLC52A2, SLC5A8, SLC6A3, SLC6A8, SLC9A3, SLCO1B1, SNCA, SPP1, SRD5A2, SREBF1, STAR, SULT2A1, TBXAS1, TDO2, TF, TFRC, TH, TNF, TNFRSF11A, TNFRSF11B, TNFSF11, TP53, TPH1, TPI1, TPMT, TSHR, TSPO, TTPA, TTR, TYMP, TYR, UCP1, UCP2, UGT1A10, UGT1A6, UGT1A9, UGT2B15, UGT2B7, UPB1, UQCRFS1, VCAM1, VDR, VEGFA, VLDLR, XDH
